Paper: PMC9856031
Source: Rummagene, which extracts columns of genes from supplementary tables. Genes are given as human symbols even where the study used another organism, and not in the table's order.

Column: biomolecules-13-00118.nxml--Gene
Caption: normalized to that of the internal GAPDH control. The primer sequences are listed in **Table 1**  Primer sequences used in this studyALPOPNOCNCOL-ITNF-αIL-1βIL-6DSPPDMP1ICAMVEGFCD31GAPDHONCB1CB2
Genes (9): BGLAP, DMP1, DSPP, GAPDH, IL6, PECAM1, SPARC, SPP1, VEGFA
